Paper: PMC11565812 (part 1 of 4)
Gene lists read by software from the paper's tables and supplementary files (Rummagene). Names were converted to human gene symbols, whatever the organism studied; row order is not kept.

Column: media-2.xlsx-Prolifirating-Significant_reads-GENEID
Genes (145): FAM184B, GBP2, STC2, STK32B, HLA-DPA1, KRT80, HS3ST1, CLDN1, THBS1, TAGLN, ATP1A2, RUNX3, SEMA3C, NRG1, GFRA1, KCNT2, ACSBG1, ARSI, ENG, TAFA5, RARB, SELENOP, HLA-DOA, IGFBP3, HECW2, MAOA, LRRC34, NRN1, ELAVL4, CIITA, TCEAL8, PGAM2, PKIB, ANO4, NELL2, FGF13, CERKL, FLG, STK26, CALCRL, HTATIP2, GALNT18, NSUN7, GGT5, APOE, CCN2, C1QL3, NNAT, ARMCX4, TCIRG1, GNAI1, CPT1C, CACNA1C, PHETA2, FAP, A2M, APLNR, SLIT1, HLA-DQA1, CYRIA, TMEM132D, KCNJ9, ITGA8, TNFAIP3, DKK1, CD74, FILIP1, ANKRD1, SAMD9L, TMEM220, PID1, CADPS2, SNCG, GLP1R, EBF2, TSPYL5, PMEPA1, CAMK2A, SLC43A3, PDE10A, IFI44L, DNAJC15, MMEL1, ZDBF2, LRRC2, SYTL5, VCAM1, ANGPT1, ITGA11, ZNF572, GLMP, MGMT, EBF3, LYPD1, NNMT, ZNF544, VSX2, LHX4, L1CAM, B3GAT2, ALKAL2, B3GALT5, HENMT1, SLFN5, MAMDC2, RTN4RL2, ADGRL4, CACNA2D1, RAB43, PTGDS, HLA-DMB, CHRM4, CRYM, MYT1, C4orf54, HLA-DRB1, TTN, HLA-DRB5, BRSK2, CADM3, SGK1, QPCT, ZNF469, ADAMTS18, PPCS, NKX6-2, IL11, SPARCL1, PCDH17, NCAN, MYH14, PRICKLE1, CNTNAP2, GRIA3, GABRA5, TNFSF18, PGAP4, ABCA8, TMEM132B, STMN2, CA4, CHRNA3, MBP, HLA-DRA, HLA-DQB1

Column: media-2.xlsx-Prolifirating-Significant_reads-SYMBOL
Genes (155): ZNF557, EBF2, L1CAM, CADM3, C2orf15, PCDH17, ENG, ADAMTS18, IL11, QPCT, PDE10A, TAGLN, HLA-DPA1, SELENOP, PLEKHG2, ANKRD1, CRYM, H3C3, SEMA3C, NKX6-2, NNAT, LYPD1, ADGRL4, GALNT18, GLMP, NRN1, VCAM1, EBF3, HS3ST1, CPT1C, B3GALT5, IFI44L, STMN2, MBP, PTGDS, MAOA, TNFAIP3, CD74, MGMT, GGT5, SLFN5, SLC43A3, KRT80, PGAP4, ZDBF2, FGF13, GNAI1, SNCG, ZNF469, ZNF709, A2M, LRRC34, LHX4, IGFBP3, RUNX3, NSUN7, LRRC2, GLP1R, DNAJC15, TTN, CCN2, PID1, APOE, TAFA5, ARSI, H2BC3, TMEM220, ITGA8, MMEL1, GBP2, PMEPA1, DKK1, GABRA5, CACNA1C, TCEAL8, STK26, HLA-DMB, CIITA, PRICKLE1, HLA-DQB1, CERKL, HLA-DRB1, BRSK2, ACSBG1, ITGA11, FILIP1, GRIA3, APLNR, PGAM2, HECW2, CNTNAP2, C1QL3, KCNT2, STC2, CYRIA, MYT1, TSPYL5, CA4, RTN4RL2, ALKAL2, HLA-DQA1, CAMK2A, PKIB, STK32B, GFRA1, CLDN1, TMEM132B, SGK1, DCAF8, ANO4, HLA-DOA, CACNA2D1, NRG1, MYH14, H4C13, RARB, SYTL5, FLG, ATP1A2, CHRM4, UQCR11, TMEM132D, RAB43, PHETA2, ARMCX4, VSX2, HENMT1, THBS1, CHRNA3, SAMD9L, PPCS, HLA-DRA, SLC12A4, NNMT, SPARCL1, FAM184B, NELL2, ZNF544, ELAVL4, NCAN, TNFSF18, ABCA8, ANGPT1, B3GAT2, HLA-DRB5, MAMDC2, MSANTD3-TMEFF1, FAP, ZNF572, HTATIP2, KCNJ9, CALCRL, TCIRG1, SLIT1, CADPS2

Column: media-2.xlsx-Prolifirating-Significantly_UP-GENEID
Genes (54): ABCA8, APLNR, GRIA3, FAP, CHRM4, KCNJ9, SLFN5, FILIP1, ENG, PTGDS, IFI44L, CA4, NRG1, ATP1A2, GGT5, TTN, RARB, SAMD9L, ACSBG1, ITGA11, CYRIA, GBP2, ANGPT1, PKIB, TNFAIP3, VCAM1, TNFSF18, TMEM132D, PCDH17, A2M, PHETA2, B3GAT2, NCAN, SNCG, ADAMTS18, ZNF572, FGF13, MMEL1, RTN4RL2, APOE, ADGRL4, RAB43, NELL2, CALCRL, PGAM2, PRICKLE1, MGMT, C4orf54, ANO4, HS3ST1, STC2, SELENOP, ITGA8, SPARCL1

Column: media-2.xlsx-Prolifirating-Significantly_UP-SYMBOL
Genes (57): A2M, MMEL1, UQCR11, TMEM132D, SPARCL1, ADGRL4, PLEKHG2, PHETA2, PGAM2, ZNF572, TTN, SNCG, PCDH17, TNFSF18, APLNR, CYRIA, PKIB, ACSBG1, STC2, ABCA8, FAP, ATP1A2, PRICKLE1, FGF13, CHRM4, SLC12A4, SELENOP, SLFN5, ANO4, TNFAIP3, B3GAT2, C2orf15, NRG1, VCAM1, GGT5, GRIA3, RTN4RL2, MGMT, ITGA11, PTGDS, SAMD9L, APOE, NELL2, CALCRL, GBP2, KCNJ9, RAB43, ADAMTS18, HS3ST1, ITGA8, ANGPT1, ENG, RARB, FILIP1, CA4, NCAN, IFI44L

Column: media-2.xlsx-Prolifirating-Significanly_down-GENEID
Genes (91): HLA-DPA1, GNAI1, STK32B, DKK1, HLA-DMB, ALKAL2, MAMDC2, ZNF544, CD74, KRT80, CRYM, FAM184B, HLA-DQB1, MYT1, HLA-DRA, CERKL, IL11, SYTL5, TCIRG1, THBS1, SEMA3C, NKX6-2, TAFA5, MYH14, GLP1R, PID1, L1CAM, DNAJC15, HTATIP2, CADPS2, TSPYL5, BRSK2, LRRC34, CIITA, SLC43A3, LHX4, EBF2, HENMT1, LRRC2, CADM3, NNAT, CCN2, ZNF469, HLA-DOA, CLDN1, TMEM132B, KCNT2, EBF3, NNMT, CACNA1C, PMEPA1, CPT1C, GALNT18, ELAVL4, IGFBP3, TAGLN, FLG, PDE10A, SGK1, TMEM220, PPCS, TCEAL8, ARSI, GABRA5, HECW2, LYPD1, B3GALT5, C1QL3, PGAP4, NSUN7, NRN1, CHRNA3, MAOA, CNTNAP2, GFRA1, CACNA2D1, VSX2, ANKRD1, CAMK2A, RUNX3, QPCT, HLA-DRB5, HLA-DQA1, ZDBF2, HLA-DRB1, STMN2, ARMCX4, GLMP, STK26, SLIT1, MBP

Column: media-2.xlsx-Prolifirating-Significanly_down-SYMBOL
Genes (98): NSUN7, STK26, PID1, PGAP4, CNTNAP2, NNAT, GALNT18, ELAVL4, ALKAL2, HENMT1, TAGLN, PMEPA1, SLIT1, HTATIP2, PDE10A, HLA-DRB5, FAM184B, TSPYL5, NNMT, ZNF557, SGK1, CIITA, PPCS, MAOA, CRYM, GLMP, TMEM220, CACNA2D1, RUNX3, CAMK2A, HLA-DOA, L1CAM, H2BC3, CLDN1, CPT1C, KRT80, VSX2, LYPD1, HLA-DMB, SLC43A3, DCAF8, TCIRG1, CADPS2, IL11, HLA-DRB1, DKK1, MYH14, ZDBF2, LRRC34, CADM3, GNAI1, LHX4, CCN2, EBF2, IGFBP3, CERKL, ZNF469, TMEM132B, HLA-DQB1, NRN1, THBS1, MAMDC2, C1QL3, TCEAL8, MSANTD3-TMEFF1, CD74, STMN2, H3C3, HECW2, NKX6-2, STK32B, ARSI, FLG, HLA-DPA1, GLP1R, EBF3, MBP, BRSK2, TAFA5, MYT1, KCNT2, ARMCX4, B3GALT5, ANKRD1, ZNF544, CACNA1C, QPCT, HLA-DQA1, DNAJC15, GFRA1, LRRC2, GABRA5, HLA-DRA, H4C13, ZNF709, SYTL5, CHRNA3, SEMA3C

Column: media-2.xlsx-Differentied-Significant_reads-GENEID
Genes (2137): IGF2BP3, TOR1AIP1, CHRNB2, PRKCZ, SH3BGRL2, RXRB, CABCOCO1, SEZ6L2, TOX, ALCAM, ANOS1, ZMPSTE24, BBS9, PCDH7, AGGF1, DRC9, MUSK, SLC40A1, AURKB, NUDT7, SLC25A20, BRSK2, DAB2IP, RINT1, FAAP100, CLSTN2, TDRD7, CFAP61, KIF1C, ACTN1, KNOP1, STMN4, TMTC1, GPRC5B, CHAC1, GGT1, CDH2, TEKT1, GNG5, LRRIQ3, STXBP3, USF2, TWIST2, HIBADH, CACNG7, PLPPR5, NPTX1, WDR86, MAP3K9, KCNIP2, CRISPLD2, RPS19, CAVIN1, ZNF785, SDC2, PRDM16, SEC62, RNF6, CHST9, PAX6, ARL8B, NIBAN2, MANEA, FBN1, SBSPON, SYPL1, MTARC1, ARHGAP6, MYO5B, ITPR2, EFNB2, SGCD, BEX2, FBXO8, KRABD3, BAIAP2, ENKUR, MTCL1, CRYBG3, COL5A3, KATNAL1, KCTD12, STOM, RAP1B, CYCS, AMACR, HTR2A, KIRREL1, FAM43A, H3C15, SEPTIN3, AQP4, LIMS1, RIBC1, NECAB2, PRICKLE1, GNG4, VPS4B, COL24A1, DNAI3, AP3B2, GPR143, SMARCC1, NHLRC1, CYB5D2, VOPP1, ADD3, MTM1, MBNL2, ANO6, ZGLP1, F2R, GYPC, TRAF3IP2, EFNA2, OLFM2, TKTL1, RPGR, C1orf198, LMO2, CACNA1G, TSPAN14, ISOC1, SHISA6, RAVER2, ETV5, ADGRL3, PIMREG, PCDHGA2, PAQR3, CKMT1B, GOLT1B, SRP9, MKNK2, SHC2, GSTT2B, SEPTIN9, LRRC3B, GPRIN1, TRIQK, TAPT1, VCAM1, AP5B1, KLHL2, SEMA4C, TMEM232, SLC35B4, EFHC2, PLCXD3, FBXW8, GRID2, ZDBF2, BGN, CA14, NEK5, TENT5B, GAL3ST3, DCAF6, SLC35A5, IL6R, CIMAP3, UBA7, TRPA1, CAPS, SPRTN, BAMBI, ZNF506, HUNK, JAG2, AXIN1, TMED7, ZNF572, GYG1, FAXC, BRINP2, LSM14B, CRB1, GPM6B, NEFH, JUN, KIRREL2, PCSK5, GRAMD2B, PPP1R26, ELFN1, CALB1, TENM3, PRUNE2, LCA5L, STAT6, APP, TRIB3, C11orf87, DOC2A, BRAT1, PRKD1, SDK2, RPS6KA2, BRME1, NECAB1, NAPRT, HEPACAM, SFRP1, TCF12, SAR1B, PDZRN4, PDK4, PSMB9, CDK1, ACKR1, FAP, TRIM44, ZNF316, ACKR3, RHOBTB2, STK3, BTD, GPX3, PARM1, KAZN, PLCXD2, PRRX1, KPNA1, STMN3, AKR1C3, WNK3, ARHGEF4, ADAM23, STUM, ARL5A, TMPRSS7, LMTK1, SDC4, CYB561A3, CFAP65, LRRC2, SAT1, SPARCL1, BBOX1, ABCC3, SMAD9, CYBRD1, LIN7A, C9orf50, MMP24, SPAG16, NFE2L2, CTNNBIP1, REEP1, RNF130, ABTB2, RORB, GSTM4, CRIP2, MIB1, RPS6KA4, SLC27A2, SORBS3, SLFN12, FLOT2, SLC9A9, HEXIM1, ZBED1, PGBD5, GALC, DTX4, JAZF1, TRIM14, LDAF1, MDN1, TFEB, LMAN1, HDHD2, DNAI4, PDCD11, USP12, FSD1, CADM2, COL4A1, SOCS4, SLC4A10, IGFBP3, DNAI7, NUP210, WDR91, NDNF, KIF20A, MAGEE2, DHFR2, LCNL1, DPYSL5, GLB1, IGSF9, TEKT2, GABRB3, CHN1, FIBIN, GABRG1, CLVS1, MAP3K6, SLC24A4, VTI1B, HECTD3, TLR5, FANK1, PCDHA1, UACA, CYB5R1, CD276, HAS3, PCDHB6, MORF4L1, ZNF521, INAVA, ACTA2, CCDC171, LMO3, FBLN1, NDE1, ARHGAP31, NCAM2, SLC9A5, PLEKHA5, ADGRB2, ZNF469, SERTAD4, RELT, B3GALNT2, MEF2C, C1orf226, AGO4, DNAH12, NOG, COMP, ASS1, NECTIN3, SPATA13, PLCD4, ATP2B2, RIMKLA, TCEAL8, CCSER2, DNALI1, BBC3, SH3BP4, GPR162, EFNB1, NUAK1, LRATD2, TSPAN18, KIF26B, NRN1, SCN9A, TTN, GADD45G, SNRNP27, CACNA1H, MLF2, CEP131, RND3, NF2, CNTF, GLMP, PLAUR, DPYSL3, CACNA2D2, PTPRU, FBXL3, TCF7, LACC1, RCCD1, LYPLAL1, SH2B1, SAMD9L, HPCAL1, PAIP2B, DNAH9, COL5A1, FBXO32, VSTM2L, ZMYND10, PDE7B, SOS2, STT3B, NT5E, MAN1A2, TTLL9, RMDN1, CSRP1, ENPEP, PAG1, RUNX1, GDAP1L1, ME1, CERT1, CAMSAP1, RGS7, KATNAL2, CRACD, MCF2L, KLHL13, MYH10, RAMP3, IDI1, DOCK9, PCGF5, CTBS, MPPED2, PALD1, TMEM123, HES6, STK40, SWAP70, CFAP73, EPB41, PIEZO1, GDPD2, RIC3, ALAD, ZNF746, MDFI, ADGRA1, VWA3A, ADIPOR1, CFAP107, EPB41L4B, CACNB4, KCNQ5, PCDH1, CDC50A, P2RY1, P3H3, PODN, ZNF415, LTA4H, SLC25A10, TIAM1, PCDHGA7, NPNT, GAS7, RFNG, HS3ST3B1, DNAAF11, TMEM254, FOXN2, AGL, RASSF9, ZDHHC15, PCYT1A, SLC38A7, TSPAN3, MYO16, MGLL, SIL1, SLC10A4, DUSP15, CFAP126, LY6H, SH3BP2, NIN, ATP8B2, PTCD2, COPS2, ATP7B, INF2, C4orf33, TMOD1, AVL9, MAP7, ART3, BBX, HS6ST2, DENND4A, H3C14, CDR2L, FOXO4, LMTK3, CHDH, NRP1, CNTN1, CHRNA9, FLVCR2, SPAG6, SH3KBP1, RAB3IP, TNFRSF21, WDR44, CPAMD8, BRPF1, SCLT1, RARA, PIWIL4, GPC1, BMPR1B, FLNC, VXN, CTNNAL1, METTL25, ADAMTS15, MID1, GPX7, ETFRF1, TBC1D22B, TEAD3, RNF135, NUP62CL, ERAP2, SEZ6L, NSDHL, P3H2, IL5RA, HINT2, LRRC17, RIN2, SERINC2, ADAM33, APOLD1, SLC4A3, CHPT1, ST6GALNAC5, OLFM4, PRMT2IP, CHST3, SETD7, ADGB, PAM, FGFBP3, MMP24OS, RFTN2, THNSL2, ZNF396, GNS, UFM1, MYO1D, FAM107A, GLUD2, PHLDA1, FOXP2, KLHL17, MOSPD2, SHC1, MINDY4, GAB2, B3GAT1, ZFYVE28, SFT2D1, BPGM, GALNT16, ANK2, NEXMIF, CP, PMP22, ACSBG1, RASSF2, APLP1, PIP4K2C, STK17B, PLAAT3, MAGEE1, SCARF2, CCDC184, PIGV, CRMP1, TCF3, CHURC1, MYCL, TASOR, SELENOF, FBXL13, TMEM106B, JRK, RARB, C1S, RDX, GLDN, NSG1, GALNT10, IMPDH1, OSBPL5, ENOX2, TNFAIP2, FMO4, GOLIM4, USP46, TUBB4A, MGST1, BMI1, TMEM263, LAMA2, PLPPR4, PDE1C, EIF3J, RBM5, NDRG4, NT5DC1, FUCA2, PPFIBP1, KDM4A, ZNF214, NKAIN4, BCAP29, ZNF100, CPT1C, FGF12, KCNF1, TMEM86A, APBA1, CCL2, TSPAN12, PDLIM4, ITPRID2, FAM227B, NRXN2, TMSB15B, ABCC8, LAMP5, MGAT5B, SAXO6, DLC1, TSPAN13, DHX40, FCHO1, ACOT1, SPAG1, GMPR, VIRMA, UST, FAM187A, LRIG1, NKAIN1, STAU2, ARHGAP18, EMID1, FABP5, P4HA1, MARS2, SOWAHB, ARHGAP20, MYLK, SERINC5, ADGRB1, TMEM178A, SYDE2, LRRK2, CPS1, ADAM15, ADORA1, GSDME, MAPT, ZNF135, LIMK1, ILDR2, PCDHGB1, SRPX2, NET1, TMED8, ARMCX2, HSPA4L, URB1, TDP2, DPF1, SHLD3, TMX4, KIF7, GALNT7, EPB41L3, FNDC3A, SLC4A4, EFS, A2M, LAMP2, DRC7, TSGA10, PRKAR2B, MTURN, SYNM, EXTL3, DPP4, ARMCX3, CIITA, CHI3L2, SUSD1, GRM7, CLIP4, GINS2, EIF4G2, DAAM2, FAM234B, TCEANC2, NKX6-1, ATP6V0E2, HECW2, KCNN1, DDX19B, MKKS, VSIR, SMIM15, OSBPL3, TRIM36, DTNA, HES5, MAGED4, ENPP4, SPA17, MEN1, JCAD, IGSF11, RADX, TMEM63C, CYP39A1, CILP, RAB11FIP5, CRAT, SPIRE2, TYRO3, SLC6A9, SYT12, CFAP206, KIAA0040, LRAT, TUBB3, MIB2, PRR32, LCORL, PLCB3, PCMTD1, SUSD4, HOGA1, AMER1, PTPRQ, NEURL1B, TMEM243, LYRM2, SCAP, ITPKB, ARMCX4, ZNF23, FPGT, CDH11, TEAD2, WDR93, PLCG1, YPEL4, STARD4, BCL2L1, THAP5, PSEN2, CEND1, DCUN1D1, SERPINF1, PRKG1, MIIP, KAT2B, ASGR1, DHRS13, TIMP2, DARS1, MFSD12, ERBB4, DAPK3, SFMBT2, ZNF71, ATAD2, UBL3, AFG2A, BTG3, CLU, SRRM4, GABPA, RTL8C, CD200, ANXA1, ABCA10, BEX3, MEGF11, SLC15A2, B3GALT4, PPP2CA, HMGCR, RASL10A, CIRSR, GSTM3, ZNF474, ADAMTS2, CHN2, MEX3A, GRIK2, OTOGL, MMP17, HCN4, SMARCA1, GPD2, SHANK3, PCDHGA4, RAMP1, MPDZ, ADD2, PPL, TCP11L2, FOXL2NB, TTBK1, F11R, PALS1, CLIC4, UNC13A, SQOR, AGA, NRCAM, NTN3, DPP8, GSDMD, CIPC, TFAP2C, RGR, TEX9, KDR, TSPAN7, MYH14, THBS1, BRIP1, MEX3B, TAGLN2, RNF182, DOK6, LMBRD1, PAQR8, USP16, DISP3, PCDHA3, MPC1, KNDC1, INSYN2B, CDH6, SLC6A1, TMEM163, JOSD2, KCP, DNER, ALDH3A1, MFNG, S100A13, COL27A1, SLC39A11, HSD17B14, VEPH1, ME3, SPSB1, PDE1A, CAT, ADGRG6, TPRG1L, PLEKHF1, ZIC1, TONSL, MLH3, SMIM30, SEMA6B, CLDN1, BBIP1, HAPLN4, KIF1A, AGPAT1, SHFL, PPP1R2, KRT18, TRIP11, EI24, AMDHD2, CFAP90, RSPH1, NMI, CREBL2, PHF20, DNAAF6, ADI1, ZDHHC22, VSTM4, LHFPL6, CBS, PCLO, TMEM198, CAMK4, CACTIN, CCDC28A, FSCN1, STON1-GTF2A1L, CHST10, BTC, PCDH9, C1QL1, ZC3H11B, GAS6, TTC13, FRMD5, CDK6, MMD2, ARLN, PRR5, PNP, RASA3, CPT2, FGD6, ADSS2, COL4A6, RBM19, BNC2, ZNF783, BRD9, LGR4, SPACA9, CERKL, SFSWAP, LMO1, FBXL17, CTBP2, KDM2B, DNAH11, OXR1, SKP1, PSKH1, PTGR2, TMEM35B, RAB32, SLFN11, FAM13C, MESD, PPCS, TNFAIP3, AP3S1, BCHE, NRP2, NIBAN1, STRN4, CDC42SE2, ST6GALNAC4, MROH8, C3orf52, DCAF12L2, MAPK12, IQCH, DACT1, FAM241B, ZNF274, ARAP3, SLC29A4, CDO1, HSDL1, LFNG, C1orf122, PTP4A3, GASK1A, ALPK2, HEY2, VCAN, LRRC55, DIRAS1, OTUD7A, MDK, LCAT, PIPOX, FDFT1, RABIF, DLGAP5, SPAG17, IRAK1, NAP1L5, LDLR, PLEKHO2, RNF128, OSBPL11, PFAS, HNMT, CCDC148, CMTM5, CTSO, CELF2, ACP6, DYNLT5, CDC20B, TMEM35A, NHS, LHFPL1, ITGB1, S1PR3, CPSF4, S100A2, ACVR2A, GOLGA8B, ARID5A, PLTP, ZBTB1, HSPB1, LCA5, CDON, TM7SF2, LRRC74B, TCEA1, LAMC1, RAB20, CCNO, ZBTB33, HAP1, FHOD3, PBLD, FYTTD1, LRRN3, NDUFB5, ZDHHC2, GPR27, UNC5B, KCNT2, NAALADL2, CPXM1, MSMO1, EIF4E3, CCDC141, MMP2, CAAP1, ZEB1, MGAT1, GMFB, LMNB1, AGAP6, RAI14, PPP1R1B, CREG1, HNRNPUL1, PPM1K, ITSN1, PGAP4, LAP3, DDX43, WDFY2, PON2, IFT56, RUNDC3A, CHKA, ALDH9A1, S100A10, KLHL32, GRM1, JUP, GNPTAB, DSP, CELF3, ATP10A, IFT74, EEPD1, WDR38, DBX2, B3GLCT, DNAJC12, LYNX1, DDX25, TMEM63A, HOATZ, FILIP1, SOD3, TXNRD3, CDH4, TGFB1I1, PTPN4, TAF9B, FAM131A, MAP1LC3A, TRIB2, ATL3, HMGCS1, ZNF586, FRMD4B, KBTBD11, ANKH, DCC, ABCA8, SLC2A1, PXDN, ZNFX1, PRRT4, MAOA, FER1L6, PWWP2B, FTCDNL1, NUDT4, LEF1, ACSS1, HS3ST3A1, DGLUCY, TNFRSF10B, OPRK1, TPD52, CBARP, GALNT18, ADAMTS8, NTSR2, TMEM200C, EPHX2, ALPL, MRPS14, FOXP1, PMVK, PAH, USP40, GPSM2, EMILIN1, FAM216B, TGFB2, PID1, ZNF557, FLT3LG, S100A4, CTSH, CARMIL3, CER1, ST8SIA1, LINGO1, TMEM131L, ARL4A, HSPA2, FMO1, PLOD2, ITGA8, SELENOP, CCDC146, APH1B, SYNC, PCDHB5, MDFIC, MKX, ST6GAL2, FMNL2, PCDHGA1, POLE3, NRG1, ACADVL, CADPS2, STON1, VWA3B, SLC71A1, GRIA3, EVC, TTPAL, KLHL4, CTNNA3, DMD, BLM, RDH5, KCNK2, LRRN1, MAB21L2, DPYSL4, PREPL, LDLRAD2, ZMAT3, FBXL16, CFAP157, ACSF2, TAPBPL, CBX2, NCLN, LRP5, SGPP2, UBE2E2, LRRTM2, IQGAP1, MKI67, C1QTNF6, MAP3K19, REEP5, SRI, SSUH2, PCDH18, PPP1R3B, MID1IP1, DCLK2, ARHGEF6, NAMPT, LOC730098, WTIP, CRYBG1, WNT7A, FBXW4, MDH1B, FZD3, ANXA2, ITPKA, RNF11, ERMAP, MARVELD1, UBE2E3, TMEM98, FHAD1, GRAMD1B, ADAMTS7, HACD2, PDCD4, PPFIA2, SPATA7, TRIM46, IQUB, CALCRL, NEBL, CERCAM, SAR1A, TTC7A, CPNE2, PPARG, RGMA, RNF217, ZNF253, MLF1, DGKI, PCDHGA3, HS3ST1, RAB3IL1, TOX2, SMIM14, NME5, UAP1L1, SCN2A, COTL1, VARS1, KIF21A, KIF6, LPAR6, MTMR4, LRRC4, FREM1, SCAMP1, EVI2A, TRIM25, DNMT3A, OTOS, GUCY1A1, RHPN1, C1GALT1C1, KCNQ4, ROR1, BAZ2B, TRPC5, RTN4R, ANKAR, B3GAT2, BORCS7, CYP4F12, MAP1LC3B, SPATA18, KLF5, PNMA8A, MAN2A1, SKAP2, PABPC4L, BCAS4, CD302, DHCR7, ARFGAP1, PDIA2, DNPEP, PIH1D2, LPCAT1, ANLN, STK10, NFE2L3, RCC2, CASKIN2, NID1, SF3A2, CGNL1, EDNRB, DHX37, NEURL1, CLXN, RTN2, HAPLN3, ROBO2, EGF, PSD, CFI, IFT70B, TRANK1, DUSP12, RAPGEF3, PHF21B, INTS6L, TM9SF1, IMPG2, ANTXR2, TMEM44, ROBO1, GTF2H5, GNAZ, SESN2, KCNJ8, PHF3, CFAP276, ARMC3, FAM111A, CALHM2, EPB41L2, SNX10, KCNMB1, PDZD4, HES4, ZNF626, PARD3B, UTP4, CEP15, FBXO17, TBC1D2B, CFAP70, KCNC1, CDC20, PISD, DIO3, RRAS, TRIL, SH3PXD2B, MRFAP1L2, PCDH8, LETMD1, AIFM3, F2RL1, ECE1, SALL3, PLEKHA2, TMEM132A, PYGB, RSPH14, BMAL1, PRDX1, REEP3, SCAND3, ANKRD66, PCDHB2, PEX2, CRYAB, SPTBN2, ARMCX1, PITX1, LAPTM4A, RAB3D, SELENBP1, CLDN15, IL33, TC2N, OSGIN2, TSKU, NELL2, SEMA3A, CTDSPL, FAM174A, ACOT2, CDKN2C, NHLRC4, PLEKHA4, TLCD3A, COL18A1, POLR3A, DZIP3, VGLL4, ENPP5, PAPPA2, SGSM1, GPD1, HS2ST1, BCKDHB, KLC2, CNKSR2, ATP2B4, AKR1C2, BTN3A1, CIART, RPAP3, B4GAT1, PRDM8, TOR3A, ANGPTL2, SPTBN4, MGAT3, TANGO2, SLC12A7, PPP1R14C, ADAM32, RNASEH1, BAG2, MAGEL2, FAT3, PDE10A, SAPCD2, FRAS1, PLPPR3, KIF5A, SLU7, ITGA9, DNAH7, ASTN1, TMEM151B, NAT1, CIMAP1B, MAGEH1, COL5A2, B3GNT9, KCND2, CFAP300, RELL2, DDX60, KITLG, ZNF793, BCL2L2, PRRC1, PLA2G12A, NOP53, PROSER2, AEN, FAM149B1, LOX, MT1F, C4A, CCDC7, CAMSAP3, KCNJ6, KANK2, PPP1R13L, CFAP20DC, SMIM10L2A, TAGLN, AASDHPPT, PHF11, PGCKA1, BHLHE41, PHKG1, TMEM25, MGMT, ADGRD2, LRRC51, TLN2, ZNF91, COL26A1, ACSL4, VSIG10L, ADAMTS9, ZNF608, JMJD6, ATG4C, FBLIM1, EMC2, ORAI3, RHBDL3, B4GALNT1, ALPK1, GREB1L, SRF, ANK1, H1-3, SEMA3C, EAF1, HHAT, ZNF804A, DERA, CYP26B1, IRX2, MAP2K5, ADAP1, CFAP44, CASKIN1, TMEM130, ZNF697, HSPA12A, ZNF28, TMEM167A, DNAJC25, TIFA, ABCA5, TTC12, SH3RF1, DCAF1, PFKP, TPPP3, HS6ST3, SH3PXD2A, TBCK, CCDC150, SLC30A6, ITGA5, CC2D1B, CRTC2, HK2, PTPRO, CFAP57, ODAD2, GATM, MVB12B, ADORA2A, SERPINB1, CSMD2, KCNH7, ERBB3, DIPK2A, LOXL1, LRP1B, FNTB, SLC39A9, UGP2, NYAP1, SLC47A1, SHCBP1, NR3C1, DDR2, ZNF114, TNC, CPQ, RPE65, SLC29A2, SLC16A4, TRIM2, PICK1, VWA5A, CNTN2, CELSR3, BTBD17, MCF2, CCPG1, CFAP43, SHC3, GPSM1, ATP1A3, CDV3, ELF1, CETN2, NFYB, FAM53B, LSAMP, CEMIP2, CARS2, NEB, ITGA6, CD36, GNG12, TMED5, RALGDS, ATOH8, FIBCD1, C12orf76, ADGRL2, SLC2A6, HDC, PCDH17, ZNF598, STXBP5, ZNF528, EVI5, FGF13, GBX2, VAV2, SLC16A1, BTBD3, SIPA1L2, FGFRL1, SNCAIP, ARHGEF10, TXLNB, NEK7, NANOS1, MYCBP, RENBP, SRPRA, HRK, DCPH1, ALDH2, ERLIN2, PKDCC, TPH1, APBB2, TMEM132B, DOK5, KIFC3, PEG3, CX3CL1, ADAM22, ERBIN, MX1, FLCN, MYBBP1A, ITGB8, CYP51A1, CYRIA, CDK5R1, ANXA5, CCDC125, ACAT2, SLIT1, NIPAL2, IFFO2, PIGP, TGIF2, METTL1, BMP1, ANKRD13B, ALS2CL, TENM4, GFPT2, ZFP36, TMEM158, BASP1, HSPA1L, EPRS1, HPCAL4, EIF4H, NETO2, TSNARE1, STAC2, FSIP1, TMEM255A, BEST3, ZNF671, AHR, GMNC, DTWD1, ZNF518B, KCNJ9, ZKSCAN7, FAM81B, LHFPL4, MT2A, NINL, LHX2, MAP6D1, ARRDC4, LRTM1, GPR161, TECPR1, ZNF519, C1orf159, RRAGD, CTNNA2, TP73, LPAR1, SNTB1, ASAP2, PWWP3B, TMEM221, ARMC2, BAZ1A, IGFBP7, HLA-C, FOXK1, STING1, JDP2, FAM47E, AP2A2, LRRCC1, AGPAT5, RO60, SYNPO2, ANGPT1, GNG2, JAM2, VPS37B, TBC1D9B, GFAP, SLC68A1, SP100, PIGZ, SARM1, TMEM150C, PLSCR4, WDR49, KLF9, FANCA, ADCY3, AGAP2, RTL4, DNAI1, NKX6-2, PGM5, PFKFB3, MAP6, FOLR1, SMPD3, WDR11, CYP1B1, DAW1, ANO8, ACSS3, KIF9, MTTP, SLC6A12, STAMBPL1, PROM1, PTPRN2, CFL2, EPHB4, NEK11, CIMIP2B, CHL1, BRAF, PCYT1B, RIMBP2, CPNE4, RUFY4, HOXB2, TMBIM1, CHRM4, ADGRL4, ZBTB7B, TTLL7, SLC48A1, SLC34A2, RAB4A, OGFRL1, ZNF83, CORO1A, SKA2, CCDC152, GPM6A, MYH9, VMA21, SARAF, SLFN5, SYTL3, BYSL, PASK, TFPI, AGTPBP1, CSF1, SDC1, LRRC8B, CERS1, ZNF883, AK4, MASP1, LY6E, GUCY1B1, RNFT2, CACNA2D1, ASCL1, SNAI2, TNS3, TCIM, DRC1, RHBDF1, CNTLN, PHYH, KCNJ13, SBF1, GPRASP3, PFDN4, VPS26B, PTGDS, PKD1L1, CCDC77, MMP19, MINDY2, SC5D, TLE3, FLYWCH1, PELI3, ITGAV, PNCK, TIMP3, LAMTOR3, ZNF544, ARL6IP6, ELOVL5, FAM181B, PLA2G6, ABCA6, JAG1, PIERCE2, FHL3, MBNL1, PDLIM5, AMIGO2, BCO2, KCTD6, MAEL, TUSC1, RNF144A, ESYT2, GFRA1, GTF2H4, EPHA7, CROT, CFAP54, NWD1, SLC39A8, INSIG1, SLC25A48, CPD, EFR3A, DHX34, AQP1, GAD1, NXPH3, AGBL3, SERINC3, TCERG1L, ENDOD1, EPCIP, UBE2C, MORN5, DNAJC15, CCDC85C, BCL2L14, ABHD14B, UFL1, TM9SF2, BMS1, TIAM2, PCDHGB4, GGT5, SCN7A, RERG, CD58, CNKSR3, TRMU, TESK2, CAMK2N2, RADIL, MINPP1, PPP2R2C, ITM2B, SULF2, ZNF475, SLC36A1, ZNRF2, LUZP2, GRK5, SLC35D2, ATCAY, HIP1R, DCBLD2, SUZ12, ZBTB12, CIMIP6, RHOBTB3, SLC24A1, PCDHB8, GPC2, CAMKV, FHL1, ARHGDIG, FREM2, SUSD5, TSHR, CNIH1, MOXD1, CD59, ADAM9, STAC, PPARGC1A, ZNF354C, DNAJC6, ARNT2, CCDC33, PLS3, CAMKK2, PACRG, ARHGEF3, SEZ6, CTXND1, SIAE, SVIL, PCDH15, COL16A1, PLD3, SELENOT, LGALS8, GBE1, SDC3, JAM3, CDK2AP1, VAMP7, NEUROG2, CEP170B, PRSS53, CADPS, RBM18, ZNF284, C4B, SHROOM2, FXYD6, CFAP53, GLI4, H1-0, CHCHD7, LRRC8A, CRTAP, CORO1C, AKAP3, TSPOAP1, DLGAP2, FUT4, PFN2, ZNF835, INA, SLC7A11, TNR, MAPK8IP2, ABCG1, LRRC9, RB1CC1, COLEC12, FADS1, LIME1, UBXN11, RALGAPA2, DDIT4L, DHRS3, NARF, FANCF, TSPYL5, PTGR3, PTPRD, TLR3, KSR1, C7orf57, FADS2, TRAK2, F2RL2, DHCR24, MPP2, VAMP4, CC2D2A, ST6GALNAC2, CHI3L1, OPLAH, LPAR4, GRIK3, SYNE3, ANKRD31, CAPN10, TMEM176B, TPBG, EEF1A2, NKD1, ABCA1, CPNE8, TMEM168, SRM, DNAJC1, TMEM132D, ABLIM1, RCAN1, SYNJ2, S1PR2, SEC61A1, KCNA4, IFI44L, MAMLD1, JPH2, NUDT14, TNFRSF11B, RASSF3, S100A6, OVCA2, RTL8A, LRFN4, MRTFA, BCL6, AGBL2, GNG10, EPB41L5, ARVCF, RHOQ, KIAA1614, LPAR3, LDB2, KIF21B, PREX1, MED4, PPP1R3C, PLEKHA6, MXD4, GPR88, RGMB, LGR6, LMNB2, AEBP2, LIFR, H2AZ1, TTC9, MEGF10, BIN1, RGS20, PTBP3, GRIK1, SYT6, HDAC9, CSRP2, KCNH3, SEMA5A, KCNK3, GLB1L, CXCL16, ACAP3, CACNA2D3, ATXN7L3B, MOB1A, MICAL2, SEC61A2, GRB10, MACROD2, STRIP2, AMPH, DIRAS2, NECTIN1, ARSI, LNPK, LRP3, MAP3K10, ZFP69, KANSL1L, UBN1, KCNC4, PRKD2, ARL5B, MYL9, SLC25A22, CNR1, TMEM47, BCL11A, NNAT, TSPAN11, YPEL5, ANKRD40, CEP83, TMEM192, STXBP5L, GTPBP3, RPS6KL1, NLRC5, COX10, COLQ, MTUS1, CAMK2A, JPH3, PBX3, MAPK11, GCLC, SHANK2, GBP2, CHAF1B, FMO2, PLCG2, ELP4, INPP1, TCTN1, CPE, CA2, PGAM2, COL8A1, SYT7, SYDE1, FILIP1L, MCAM, CELF1, BCAN, ADAM19, EFHD1, KCND3, SLC16A14, SYT11, FAM171B, CHRD, PKIB, DSEL, CLEC19A, SLC5A3, STON2, ADISSP, USP25, HSDL2, TRPM4, SFXN5, VAMP3, PGAM5, SLC4A8, DIPK1C, SH3BGRL, STOML3, THBS2, PLEKHO1, SKIL, TFRC, SLC27A3, KCTD21, CUBN, ST8SIA3, ADAMTS6, ATG9A, PTBP2, TRDN, ARC, CNN2, COL6A2, SBK1, LRRC34, NRIP1, CADM3, CLN5, ENC1, SCN3B, SLIT3, INPP5D, ZBBX, FAM229B, SPHK2, TRAM1, TMEM145, GNAI1, TRIM17, TOP2A, CALD1, LIPG, FNBP1, RPS6KA6, CLIP2, HID1, SLC26A11, OBSCN, COL11A1, FOSL2, TMPO, P4HA2, PAQR6, TAFA5, RIMS3, IL27RA, LGR5, B4GALNT4, CALU, RNF13, KCNQ2, GOLM2, CYFIP2, PDE8B, POLG
